Paper: PMC7531627
Source: Rummagene, which extracts columns of genes from supplementary tables. Genes are given as human symbols even where the study used another organism, and not in the table's order.

Column: v1.xml-Table_1-Gene_eQTL
Genes (12): BHLHE40, CMTR1, CRHR1, CRISPLD2, FBXL7, GLCCI1, MAGI2, MYO1E, ST13, STIP1, TBX21, TBXT
